Paper: PMC6281182
Gene lists read by software from the paper's tables and supplementary files (Rummagene). Names were converted to human gene symbols, whatever the organism studied; row order is not kept.

Column: pone.0207715.s001.docx-0-Gene_Symbol
Caption: with the same 20 RNA samples. Primers designed for each gene are shown in **S1 Table**  Primers used in Fluidigm Biomark q-PCR for the validations of RNA-seq data.(DOCX)  Click here for additional data file
Genes (39): ALB, APOB, BMP10, BRCA1, CCNB2, CDK1, CMPK2, CXCR4, FABP4, FGA, FOXM1, GADL1, GAPDH, GUCA2A, H6PD, HSPA5, HSPA8, INSYN2B, LCP2, MSTN, MYBL1, MYBPC1, MYBPH, MYH7, MYL1, NR4A3, OASL, PDK4, PLK1, PROKR2, RBP7, RPS13, RRM2, SIK1, SLN, SMC2, SOCS2, TNNT3, VAV3

Column: pone.0207715.s003.xlsx-Ross_vs_Illinois_Common_Genes-Unnamed_7
Caption: to 819 at day 21(Fig 3A). Only 88 DEGs shared between the two days (**S1 File**)  Lists of shared DEGs between contrasts with their Log2(Fold change), p-values and false discovery rate.Sheet 1 contains shared DEGs of Ross vs. Illinois contrasts between day 6 and day 21, and Sheet 2 contains shared DEGs of day21 vs. day6 contrasts between Ross and Illinois broiler lines.(XLSX)  Click here for additional data file
Genes (51): ABCC9, ACADSB, ADAMTSL2, ADPRH, ANO6, BBS2, BLZF1, CAPN2, CCDC112, CDK14, CDKN2A, CLIP4, CNR1, COL4A6, CXCR4, CYP39A1, DNAJA4, DNER, DUSP19, EGR1, ENTPD3, GCNT1, GRIN2A, H4C1, HERPUD1, HSPA2, HSPH1, IDUA, IFNLR1, INSYN2B, ITGA7, JMJD6, KLHL33, LTO1, MTERF2, MYO5A, MYRFL, PARP4, PIK3AP1, PITX2, RAD54L, RNLS, SEMA3F, SREBF1, ST14, TBX3, TMEM37, TMEM63C, UBE2D1, UNC45B, ZNF639

Column: pone.0207715.s003.xlsx-Day21_vs_Day6_Common_Genes-Unnamed_7
Genes (323): A4GALT, ABAT, ABCC5, ACAD9, ACAT2, ACSBG2, ACSL3, ADAM12, ADAMTS19, ADAMTS20, ADAMTS3, AGPAT3, AGTRAP, ALDH1A2, ALDH7A1, ALOX5AP, AMPD1, APCDD1, ARHGAP15, ASPM, ATP6V1C2, AURKA, B2M, B4GALNT4, B4GALT2, BCKDHB, BCL2L1, BNIP3, BPGM, BUB1, BUB1B, C1QA, C1QB, C1QC, CA2, CACNG7, CACYBP, CBLN2, CCNA2, CD247, CD3E, CD74, CD8A, CDC45, CDCA3, CDK1, CDKN3, CENPN, CEP55, CHAC1, CHAF1B, CHRDL1, CLEC3B, CLGN, CMPK1, CMTM7, CNTNAP1, COL5A1, COMP, COXFA4L3, CP, CPE, CPM, CPXM2, CREBL2, CREG1, CRIPT, CRYAB, CSF1R, CTSB, CX3CR1, CYP27A1, CYP51A1, CYTIP, DCK, DCLRE1A, DEPTOR, DHCR24, DHCR7, DHTKD1, DIABLO, DLGAP5, DOCK2, DUSP5, EHHADH, EML4, ENO2, ENOX1, ENSA, ENTPD2, EOGT, EOMES, EPB42, ERCC6L, ETFDH, EZH2, FAM171A1, FANCD2, FANCL, FBXO34, FBXW4, FLVCR1, FOXG1, FSCN1, FXN, FXYD2, FYB1, G2E3, GANC, GAS2L3, GJC2, GMIP, GPR183, GPR34, GPR65, GPRC5C, GPX3, GTSE1, GUCA2A, GZMA, HIPK2, HLX, HMMR, HOMER2, HSP90AB1, HYAL1, ICOS, IGF2BP1, IGF2BP2, IGF2BP3, IGFBP2, IKZF1, IL12RB2, IL16, IL2RB, IL2RG, INPPL1, INSIG1, ITGA11, ITGA2, ITGA7, ITGA8, ITGB2, ITPK1, IVD, JAK3, JCHAIN, KIF11, KIF15, KIF18B, KIF1A, KIF20A, KIF23, KIFC3, KIT, KLHL38, KLHL4, KPNA2, LAMB1, LAPTM5, LBR, LCK, LCP1, LMNB1, LPCAT3, LRRC14B, LRRC2, LSS, MAP2K6, MAT1A, MDH1B, MELK, MFGE8, MGME1, MICAL1, MINDY4, MLLT11, MTFR2, MTMR11, MTURN, MYBL2, MYBPC1, MYBPH, MYL1, MYO1F, MYO1G, NAP1L1, NCAPG, NCEH1, NCF4, NDC80, NDE1, NEFL, NID2, NLRC3, NOS1, NPR2, NR5A2, NSD2, NSDHL, NTN1, NUSAP1, ODF2, OLFML1, PALD1, PCDH19, PDGFC, PDGFRL, PDIA5, PDSS1, PGP, PGRMC1, PIEZO2, PKIG, PLAU, PLCXD1, PLK1, PLK4, PRCP, PRKCH, PTK2B, PTPN22, PTPN6, PTPN7, PTPRC, PTTG1IP, PYGB, QSOX1, RAB44, RAC2, RALB, RBKS, RBM46, RCN1, RGS1, RGS4, RGS5, RHAG, RHCE, RNLS, RPL21, RPL23, RPL23A, RPL32, RPL7, RPL8, RPS4X, RUNDC3A, RUNX3, S100A1, SAMSN1, SASS6, SBSPON, SC5D, SCD, SCG3, SCIN, SEMA4B, SH3BGR, SLC45A4, SLC48A1, SLC4A1, SLX4IP, SMARCA5, SMC2, SMC4, SMTNL2, SMYD2, SNCAIP, SOCS1, SPON1, SQLE, SQSTM1, ST8SIA2, STARD4, STAT3, STAT4, STAT5B, STIL, STK10, SYTL1, TACC3, TAGAP, TCEA3, TCIM, TGM2, TGM4, THBS4, THNSL1, TIPE1, TMEM132E, TMOD4, TNNC2, TNNI2, TNNT3, TPPP, TPRG1L, TPX2, TRIM63, TSPO2, TSPOAP1, TTK, TUB, TUBB1, TUBB6, TVP23A, TXK, TXNRD1, UBASH3A, UBE2S, UBE2T, UBXN6, UHRF1, URM1, UTS2R, WASF1, WDFY4, WDHD1, WLS, WWC1, XPO4, ZAP70, ZDHHC12
